Paper: PMC4990061
Source: Rummagene, which extracts columns of genes from supplementary tables. Genes are given as human symbols even where the study used another organism, and not in the table's order.

Column: main.nxml--Human_gene_name
Caption: genomes have been sequenced to date. They can transport a wide variety of substrates (**Table 1**)  The MCT family of transporters.§SLC16A1SLC16A2SLC16A3SLC16A4SLC16A5SLC16A6SLC16A7SLC16A8SLC16A9SLC16A10SLC16A11SLC16A12SLC16A13SLC16A14
Genes (14): SLC16A1, SLC16A10, SLC16A11, SLC16A12, SLC16A13, SLC16A14, SLC16A2, SLC16A3, SLC16A4, SLC16A5, SLC16A6, SLC16A7, SLC16A8, SLC16A9
